Source: Rummagene, which extracts columns of genes from supplementary tables. Genes are given as human symbols even where the study used another organism, and not in the table's order.

Genes (6): AGT, CSNK1A1, LRP5, PIK3R2, PPARD, PRKCD
Column: CPT-119-447.nxml-Table_2-Gene

Paper: PMC12816430
